Paper: PMC10973470
Source: Rummagene, which extracts columns of genes from supplementary tables. Genes are given as human symbols even where the study used another organism, and not in the table's order.

Column: 41698_2024_570_MOESM1_ESM.pdf-349-AZGP1
Genes (8): B2M CALR CANX CD1A CD1B CD1C CD1D CD1E

Column: 41698_2024_570_MOESM1_ESM.pdf-349-MMP12
Genes (8): BPIFB2 BPIFB6 LCN9 LEAP2 PGLYRP1 PTGDS SFTPD TMSB4X

Column: 41698_2024_570_MOESM1_ESM.pdf-349-NLRX1
Genes (8): DHX58 FCN2 IKBKE ISG15 PGC TFR2 TNFAIP3 VEGFA

Column: 41698_2024_570_MOESM1_ESM.pdf-349-CCL7
Genes (8): CCL11 CCL23 CCL25 CCL3 CCL3L1 CCL3L3 CCL4L2 CCR5

Column: 41698_2024_570_MOESM1_ESM.pdf-349-ANGPT1
Genes (8): ANGPT4 ANGPTL1 ANGPTL2 ANGPTL3 ANGPTL4 ANGPTL6 APLNR AR

Column: 41698_2024_570_MOESM1_ESM.pdf-349-TGFBR2
Genes (8): TGFBR3 THRA THRB TIE1 TNFRSF10C TNFRSF10D TNFRSF11A TNFRSF12A

Column: 41698_2024_570_MOESM1_ESM.pdf-349-IL9
Genes (8): INHA INHBA INHBB INHBC INHBE INS INS-IGF2 INSL3

Column: 41698_2024_570_MOESM1_ESM.pdf-350-CD4
Genes (42): CD74 CD8A CD8B CREB1 CTSB CTSE CTSL CTSS FCER1G FCGRT HFE HLA-A HLA-B HLA-C HLA-DMA HLA-DMB HLA-DOA HLA-DOB HLA-DPA1 HLA-DPB1 HLA-DQA1 HLA-DQA2 HLA-DQB1 HLA-DRA HLA-DRB1 HLA-DRB3 HLA-DRB4 HLA-DRB5 HLA-E HLA-F HLA-G HSP90AA1 HSPA1A HSPA1B HSPA1L HSPA2 HSPA4 HSPA5 HSPA6 HSPA8 MR1 PDIA3

Column: 41698_2024_570_MOESM1_ESM.pdf-350-ZC3HAV1
Genes (43): BPIFB3 COLEC12 DEFB104A DEFB104B DEFB105A DEFB105B DEFB106B DEFB107A DEFB107B DEFB108B DEFB118 DEFB119 DEFB123 DEFB125 DEFB126 DEFB127 DEFB128 DEFB129 DEFB130A DEFB131A DEFB132 DEFB134 HTN1 LCN12 LMBR1L PGLYRP2 PGLYRP3 PGLYRP4 S100A1 S100A10 S100A11 S100A13 S100A2 S100A3 S100A5 S100A6 S100A7 S100A7A S100B S100P SERPIND1 TMSB15A TMSB4Y

Column: 41698_2024_570_MOESM1_ESM.pdf-350-MUC4
Genes (42): ADAR AHNAK APOM BPHL BST2 CACYBP CCL5 CCR6 CD81 CSRP1 CST4 CYLD EIF2AK2 ELN F2R FURIN GNAI1 GNLY GRN IL12B IL27 IRF5 ITGAV JUN KLKB1 LEP LYZ MAPK14 MAPK3 MAPK8 MAPT NEO1 NOD1 NOS2 PDGFRA PLA2G2A TLR8 TPM2 TPT1 TRAF3 TYK2 WNT5A

Column: 41698_2024_570_MOESM1_ESM.pdf-350-CCR1
Genes (42): BLNK BTK CCL24 CCR4 CD79A CD79B CD86 CDH1 CRP CXCR4 CXCR6 FGR GRK2 HCK IL10 IL13 IL2 IL4 JAK2 LTBP1 LYN MIF OLR1 PPARG PTGDR PTK2 PTK2B RAC1 RAC2 RNASE2 SYK TAFA1 TAFA2 TAFA3 TAFA4 TAFA5 TXK VAV1 VAV2 VAV3 VDR XCL2

Column: 41698_2024_570_MOESM1_ESM.pdf-350-AVPR1A
Genes (43): AVPR1B AVPR2 BMPR1A BMPR1B BMPR2 BRD8 C3AR1 CALCR CALCRL CNTFR CRHR1 CRHR2 CRIM1 CRLF1 CRLF2 CRLF3 CSF1R CSF2RA CSF2RB CSF3R EGFR ENG EPOR ESR1 ESR2 ESRRA ESRRB ESRRG FGFR1 FGFR2 FGFR3 FGFR4 FGFRL1 FLT1 FLT3 FLT4 FSHR GALR2 GALR3 GCGR GHR GHRHR GHSR

Column: 41698_2024_570_MOESM1_ESM.pdf-350-TNFRSF13B
Genes (43): ADM ADM2 AGRP AGT AMBN AMELX AMH ANGPTL5 ANGPTL7 APLN AREG ARTN AVP BDNF BMP1 BMP10 BMP15 BMP2 BMP3 BMP4 BMP5 BMP6 BMP7 CDNF MANF TNFRSF13C TNFRSF14 TNFRSF17 TNFRSF18 TNFRSF19 TNFRSF1A TNFRSF1B TNFRSF21 TNFRSF25 TNFRSF4 TNFRSF6B TNFRSF8 TNFRSF9 TRHR TSHR TUBB3 VIPR1 VIPR2

Column: 41698_2024_570_MOESM1_ESM.pdf-350-INSL4
Genes (41): CCN3 INSL5 INSL6 JAG1 JAG2 KITLG KL LACRT LEFTY1 LEFTY2 LHB LIF LRSAM1 LTB LTBP2 LTBP3 LTBP4 MDK MIA MLN MSTN NAMPT NDP NENF NGF NMB NODAL NPFF NPPA NPPB NPPC NPY NRG1 NRG2 NRG3 NRG4 NRTN NTF3 NTF4 NTS NUDT6

Column: 41698_2024_570_MOESM1_ESM.pdf-351-HSP90AB1
Genes (43): CIITA ICAM1 IFNA1 IFNA10 IFNA13 IFNA14 IFNA16 IFNA17 IFNA2 IFNA21 IFNA4 IFNA5 IFNA6 IFNA7 IFNA8 IFNG KIR2DL1 KIR2DL2 KIR2DL3 KIR2DL4 KIR2DS1 KIR2DS3 KIR2DS4 KIR2DS5 KIR3DL1 KIR3DL2 KLRC1 KLRC2 KLRC3 KLRD1 LGMN LTA MICA MICB NFYA NFYB NFYC PSMB8 PSMC1 PSMC2 PSMC3 PSMC4 PSMC5

Column: 41698_2024_570_MOESM1_ESM.pdf-351-DEFB124
Genes (33): AZU1 BPIFB4 DEFB110 DEFB112 DEFB113 DEFB114 DEFB115 DEFB116 DEFB121 DEFB130B DEFB131B DEFB135 DEFB136 DEFB4B IFNAR1 IFNGR1 IL6 LCN10 MAVS PF4V1 S100A14 S100A16 S100G S100Z SLC22A17 TCHHL1 TGFB1 TINAGL1 TMSB15B UMODL1 WFDC2 WFIKKN1 ZC3HAV1L

Column: 41698_2024_570_MOESM1_ESM.pdf-351-TLR1
Genes (43): APOBEC3H BECN1 CCL4 CSK DAXX DCK DES DLL4 DMBT1 ECD EED ELAVL1 EPPIN F2RL1 FGA FGF2 KNG1 LALBA LIMS1 LMBR1 MARCO MPO MSR1 MX2 NFKBIZ PDF PRDX2 ROBO3 SEMG2 SKIC2 SLC11A1 SOD1 SP1 SPINK5 SRC STING1 TCF7L2 TK2 TKFC TMPRSS6 TNFRSF10A TNFRSF10B TNFSF11

Column: 41698_2024_570_MOESM1_ESM.pdf-351-RAC3
Genes (43): AKT1 AKT2 AKT3 BCL10 CARD11 CD19 CD22 CD72 CHP1 CHP2 CHUK CR2 FOS GSK3B HRAS IKBKB IKBKG INPP5D KRAS LILRB3 MALT1 NFAT5 NFATC1 NFATC2 NFATC3 NFATC4 NFKBIA NFKBIB NFKBIE NRAS PIK3CA PIK3CB PIK3CD PIK3R1 PIK3R2 PIK3R3 PIK3R5 PPP3CA PPP3CB PPP3CC PPP3R1 PPP3R2 PTPN6

Column: 41698_2024_570_MOESM1_ESM.pdf-351-GIPR
Genes (43): GLP1R GLP2R GNRHR GPER1 HNF4A HNF4G HTR3A HTR3B HTR3C HTR3D HTR3E IFNGR2 IGF1R IGF2R IL10RA IL10RB IL11RA IL12RB1 IL12RB2 IL13RA1 IL13RA2 IL15RA IL17RA IL17RB IL17RC IL17RD IL17RE IL18R1 IL18RAP IL1R1 IL1R2 IL1RAP IL20RA IL20RB IL21R IL22RA1 IL22RA2 IL23R IL27RA IL2RA IL2RB IL33R IL36R

Column: 41698_2024_570_MOESM1_ESM.pdf-351-BMP8A
Genes (43): ADA2 BMP8B BTC CALCA CALCB CAT CCK CCN2 CD320 CD70 CER1 CGA CGB1 CGB2 CGB3 CGB5 CGB7 CGB8 CHGA CHGB CLCF1 CLEC11A CMTM1 CMTM2 CMTM3 CMTM4 CMTM5 CMTM6 CMTM7 CMTM8 CNTF CORT CRH CSF1 CSF2 CSF3 CSH1 CSH2 CSHL1 CSPG5 CTF1 DKK1 MYDGF

Column: 41698_2024_570_MOESM1_ESM.pdf-351-OGN
Genes (42): AIMP1 ENDOU OSGIN1 OSM OSTN OXT PDGFA PDGFB PDGFC PDGFD PDGFRL PGF PMCH PNOC POMC PPY PRL PRLH PROK1 PSPN PTH PTH2 PTHLH PTN PYY QRFP RABEP1 RABEP2 REG1A RETN RETNLB RLN1 RLN2 RLN3 SCG2 SCGB3A1 SCT SECTM1 SLURP1 SPP1 SST STC1

Column: 41698_2024_570_MOESM1_ESM.pdf-352-PSMC6
Genes (43): ADRM1 AP3B1 CD209 CLEC4M ECPAS ERAP1 ERAP2 IFI30 KIR2DL5A KIR3DL3 KLRC4 PROCR PSMD1 PSMD10 PSMD11 PSMD13 PSMD14 PSMD2 PSMD3 PSMD4 PSMD5 PSMD6 PSMD7 PSMD8 PSME1 PSME2 PSME3 RELB RFX5 RFXANK RFXAP SEM1 SLC10A2 TAP1 TAP2 TAPBP TAPBPL THBS1 TRPC4AP UBXN1 ULBP1 ULBP2 ULBP3

Column: 41698_2024_570_MOESM1_ESM.pdf-352-MMP9
Genes (43): A2M ANOS1 APOBEC3G BPIFA3 BPIFB1 CRABP1 CRABP2 FABP2 FABP3 FABP4 FABP5 FABP6 FABP7 HJV IFNB1 IFNL1 IL1B IRF3 LBP LPA LTF MBL2 MUC5AC MX1 NFKB1 NOD2 NOX4 OASL OBP2A PAEP PLAU PLTP R3HDML RBP1 RBP4 RBP5 RIGI SFTPA1 SFTPA2 SLC40A1 SPAG11B TLR2 TLR4

Column: 41698_2024_570_MOESM1_ESM.pdf-352-KLRK1
Genes (41): APOBEC3A APOBEC3C CCL28 CD14 CD40LG CLDN4 DDX17 HMGB1 HMOX1 HRG HTR1A IFNAR2 IL17A IL18 IL1A IL7R ILK IREB2 IRF7 IRF9 JAK1 JUND KCNH2 LANCL1 LTB4R MAP2K1 MAP2K2 MASP1 MASP2 NDRG1 PPP4C PROC PTGS2 PTX3 RELA RNASE3 RNASE7 SEPTIN7 SYTL1 TRIM22 TRIM27

Column: 41698_2024_570_MOESM1_ESM.pdf-352-IGLV4-69
Genes (33): ACKR1 ACKR3 C5AR1 C5AR2 CCR9 CCRL2 CMKLR1 CX3CR1 CXCR2 CXCR3 CXCR5 CYSLTR1 CYSLTR2 EDNRA EDNRB FPR1 FPR2 GPR17 GPR32 GPR33 LTB4R2 PLAUR PLXNA1 PLXNA2 PLXNA3 PLXNA4 PLXNB1 PLXNB2 PLXNB3 PLXNC1 PLXND1 PTAFR PTGDR2

Column: 41698_2024_570_MOESM1_ESM.pdf-352-IL2RG
Genes (43): IL31RA IL3RA IL4R IL5RA IL6R IL9R INSR KDR LEPR LGR4 LGR5 LGR6 LHCGR LIFR LTBR MC1R MC2R MC3R MC4R MCHR1 MCHR2 MET MLNR MPL MTNR1A MTNR1B NGFR NMBR NPR1 NPR3 NR0B1 NR0B2 NR1D1 NR1D2 NR1H2 NR1H3 NR1H4 NR1I2 NR1I3 NR2C1 NR2C2 NR2E1 NR2E3

Column: 41698_2024_570_MOESM1_ESM.pdf-352-EBI3
Genes (43): EGF EPGN EPO EREG ESM1 FAM3B FAM3C FAM3D FGF1 FGF11 FGF12 FGF13 FGF14 FGF16 FGF17 FGF18 FGF19 FGF20 FGF21 FGF22 FGF23 FGF3 FGF4 FGF5 FGF6 FGF7 FGF8 FGF9 FIGNL2 FLT3LG FSHB GAL GALP GAST GCG GDF1 GDF10 GDF11 GDF2 GDF3 GDF5 GDF6 VEGFD

Column: 41698_2024_570_MOESM1_ESM.pdf-352-STC2
Genes (43): CRIPTO CRIPTO3 FCGR3A FCGR3B ICAM2 ITGAL ITGB2 LCK NCR1 NCR2 NCR3 PAK1 PTPN11 TAC1 TG TGFA TGFB2 TGFB3 THPO TNFRSF11B TNFSF12 TNFSF13 TNFSF13B TNFSF14 TNFSF15 TNFSF18 TNFSF8 TNFSF9 TOR2A TRH TSHB TSLP TXLNA TYROBP UCN UCN2 UCN3 UTS2 UTS2B VEGFB VEGFC VGF VIP

Column: 41698_2024_570_MOESM1_ESM.pdf-353-RAET1E
Genes (43): BPI CAMP CCL1 CCL13 CCL8 COLEC10 CXCL1 CXCL10 CXCL11 CXCL12 CXCL13 CXCL14 CXCL16 CXCL2 CXCL3 CXCL5 CXCL6 CXCL8 CXCL9 DEFA1 DEFA3 DEFA4 DEFA5 DEFA6 DEFB1 DEFB103A DEFB103B DEFB4A ELANE HAMP LCN1 LCN2 PDIA2 PF4 PI3 PPBP RAET1G RAET1L REG3G SLPI TMSB10 UBR1 XCL1

Column: 41698_2024_570_MOESM1_ESM.pdf-353-RBP7
Genes (43): ADIPOQ AEN APOD BCL3 BPIFA1 BPIFA2 C8G CETP CTSG CYBB DUOX1 DUOX2 FABP12 FABP9 GDF15 IDO1 IFIH1 IFNL2 ISG20 ISG20L2 LCN15 LCNL1 LRP1 MAPK1 NEDD4 NOX1 NOX3 NOX5 OBP2B ORM1 ORM2 PI15 PML PMP2 PRTN3 RBP2 SPAG11A STAT1 STAT3 TFRC TLR3 TNF TRIM5

Column: 41698_2024_570_MOESM1_ESM.pdf-353-ABCC4
Genes (43): ACO1 ACTA1 ACTG1 AGER ALB ANXA6 APOH AQP9 ARG2 ARRB1 BACH2 BIRC5 CCL14 CCL15 CXCR1 FASLG GBP2 GFAP HDAC1 HGF IFNLR1 IL22 NOS1 OAS1 PCSK1 PCSK2 PDCD1 PDGFRB PDYN PIK3CG PLSCR1 PRDX1 RSAD2 SERPINA3 SLC29A3 STAB2 TANK TBK1 TNFSF4 UNC93B1 VCAM1 VIM VTN

Column: 41698_2024_570_MOESM1_ESM.pdf-353-ROBO1
Genes (41): C3 C5 CCN1 CKLF CMA1 CX3CL1 CXCL17 EDN1 EDN2 EDN3 FGF10 LECT2 PROK2 ROBO2 RXFP3 SAA1 SAA2 SBDS SEMA3A SEMA3B SEMA3C SEMA3D SEMA3E SEMA3F SEMA3G SEMA4A SEMA4B SEMA4C SEMA4D SEMA4F SEMA4G SEMA5A SEMA5B SEMA6A SEMA6B SEMA6C SEMA6D SEMA7A SLIT1 SLIT2 XCR1

Column: 41698_2024_570_MOESM1_ESM.pdf-353-NR2F1
Genes (43): NR2F2 NR2F6 NR3C1 NR3C2 NR4A1 NR4A2 NR4A3 NR5A1 NR5A2 NR6A1 NRP1 NRP2 OGFR OPRD1 OPRK1 OPRL1 OPRM1 OSMR OXTR PGR PGRMC2 PPARA PPARD PRLHR PRLR PTGER1 PTGER2 PTGER3 PTGER4 PTGFR PTH1R PTH2R RARA RARB RARG RORA RORB RORC RXFP1 RXFP2 RXRA RXRB RXRG

Column: 41698_2024_570_MOESM1_ESM.pdf-353-GDF7
Genes (43): GDF9 GDNF GH1 GH2 GHRH GHRL GIP GKN1 GMFB GMFG GNRH1 GNRH2 GPHA2 GPHB5 GPI GREM1 GREM2 GRP GUCA2A HBEGF HDGF HDGFL3 IAPP IFNE IFNK IFNW1 IGF1 IGF2 IL11 IL12A IL16 IL17B IL17C IL17D IL17F IL19 IL1RN IL36A IL36B IL36G IL36RN IL37 IL38

Column: 41698_2024_570_MOESM1_ESM.pdf-353-CD247
Genes (43): ARAF BID BRAF CASP3 CD244 CD3D CD3E CD3G CD48 FAS FYN GRAP2 GRB2 GZMB HCST ITK LAT LCP2 NCK1 NCK2 PAK2 PAK3 PAK4 PAK5 PAK6 PLCG1 PRF1 PRKCA PRKCG PTPRC RAF1 RHOA SH2D1A SH2D1B SH3BP2 SHC1 SHC2 SHC3 SHC4 SOS1 SOS2 TEC ZAP70

Column: 41698_2024_570_MOESM1_ESM.pdf-354-S100A9
Genes (12): BPIFC CCR10 CELA1 DCD DEFA1B DEFB106A HTN3 LCN6 LCN8 PENK S100A12 S100A8

Column: 41698_2024_570_MOESM1_ESM.pdf-354-SOCS3
Genes (14): APOBEC3F CCL20 CD40 CHIT1 IL15 IRF1 PLAAT4 PPIA RNASEL SEMG1 SOCS1 TLR7 TNFSF10 ZYX

Column: 41698_2024_570_MOESM1_ESM.pdf-354-CCL16
Genes (14): ACKR2 ACKR4 CCL17 CCL18 CCL19 CCL2 CCL21 CCL22 CCL26 CCL27 CCL4L1 CCR3 CCR7 CCR8

Column: 41698_2024_570_MOESM1_ESM.pdf-354-TNC
Genes (14): ACVR1B ACVR1C ACVR2A ACVR2B ACVRL1 ADCYAP1R1 ADIPOR1 ADIPOR2 ADRB1 ADRB2 AGTR1 AGTR2 AMHR2 TYMP

Column: 41698_2024_570_MOESM1_ESM.pdf-354-S1PR1
Genes (13): S1PR2 SCTR SDC1 SDC2 SDC3 SDC4 SORT1 SSTR1 SSTR2 SSTR5 TACR1 TEK TGFBR1

Column: 41698_2024_570_MOESM1_ESM.pdf-354-IL20
Genes (14): IFNL3 IL21 IL23A IL24 IL25 IL26 IL3 IL31 IL32 IL33 IL34 IL5 IL6ST IL7

Column: 41698_2024_570_MOESM1_ESM.pdf-354-CDC42
Genes (13): CBL CBLB CBLC CD28 CDK4 CTLA4 ICOS MAP3K14 MAP3K8 NCOR2 PDK1 PRKCQ RASGRP1

Column: 41698_2024_570_MOESM1_ESM.pdf-355-Genes
Genes (26): BTN3A1 BTN3A2 CCL5 CD274 CD276 CD28 CD40LG CD70 CD80 CX3CL1 CXCL10 CXCL9 ICOSLG IFNG IL10 IL1B PDCD1LG2 SLAMF7 TGFB1 TNF TNFSF4 TNFSF9 VEGFA VEGFB VSIR VTCN1

Column: 41698_2024_570_MOESM1_ESM.pdf-356-IL1A
Genes (43): ADORA2A BTLA CD27 CD40 CTLA4 EDNRB HAVCR2 HLA-A HLA-B HLA-C HLA-DPA1 HLA-DPB1 HLA-DQA1 HLA-DQA2 HLA-DQB1 HLA-DQB2 HLA-DRA HLA-DRB1 HLA-DRB5 ICAM1 ICOS IDO1 IFNA1 IFNA2 IL12A IL13 IL2 IL2RA IL4 ITGB2 KIR2DL1 KIR2DL3 LAG3 MICA MICB PDCD1 SELP TIGIT TLR4 TNFRSF14 TNFRSF18 TNFRSF4 TNFRSF9

Column: 41698_2024_570_MOESM1_ESM.pdf-358-anti-tumor_immune_cycle
Genes (7): ANXA1 CALR CXCL10 HMGB1 IL10 PDIA3 TGFB1

Column: 41698_2024_570_MOESM1_ESM.pdf-359-Unnamed_2
Genes (6): HSPA14 HSPA1B HSPA2 HSPA5 HSPA6 HSPA8

Column: 41698_2024_570_MOESM1_ESM.pdf-360-HSPA8
Genes (9): HSP90AA1 HSP90AB1 HSP90B1 HSPA12B IFNA1 IFNA13 IFNA2 IFNA21 IFNA6

Column: 41698_2024_570_MOESM1_ESM.pdf-361-IFNA4
Genes (10): IFNA10 IFNA14 IFNA16 IFNA17 IFNA5 IFNA7 IFNA8 IFNB1 IFNE IFNW1

Column: 41698_2024_570_MOESM1_ESM.pdf-362-TNF
Genes (10): IFNA1 IFNA13 IFNA2 IFNA21 IFNA4 IFNA5 IFNA6 IFNA8 IL1A IL1B

Column: 41698_2024_570_MOESM1_ESM.pdf-363-IFNA7
Genes (9): CD40 CD40LG HMGB1 IFNA10 IFNA14 IFNA17 NT5C TLR1 TLR2

Column: 41698_2024_570_MOESM1_ESM.pdf-364-Unnamed_8
Genes (11): B2M HLA-A TAP1 TLR10 TLR3 TLR4 TLR5 TLR6 TLR7 TLR8 TLR9

Column: 41698_2024_570_MOESM1_ESM.pdf-365-Unnamed_9
Genes (9): CD247 CD28 CD3D CD3E CD3G IL10 IL13 IL4 TNFSF9

Column: 41698_2024_570_MOESM1_ESM.pdf-366-Unnamed_9
Genes (8): CD27 CD40 CD40LG CD70 TNFRSF14 TNFRSF25 TNFSF14 TNFSF18
